Source: Rummagene, which extracts columns of genes from supplementary tables. Genes are given as human symbols even where the study used another organism, and not in the table's order.

Genes (11): LGALS3BP, HNRNPA2B1, CSTA, BRD4, HMGA2, XRN2, FGF8, USP7, COPS6, TGFBI, RARRES2
Column: HSR2-7-e1977.nxml-Table_1-Genes; HSR2-7-e1977.nxml-Table_3-Gene_symbol

Paper: PMC11043498
